Paper: PMC10837039
Source: Rummagene, which extracts columns of genes from supplementary tables. Genes are given as human symbols even where the study used another organism, and not in the table's order.

Column: 10-1055-a-2222-9126.nxml-Table_1-Gene_symbol
Genes (10): CDKN1A HDAC1 RBBP4 UBE2I HDAC2 PRKDC YY1 FOS ERBB2 ATF2

Column: 10-1055-a-2222-9126-s23070028.pdf-1-Name
Genes (43): CCL7 IL1R2 CXCL3 CXCL5 ALAS2 RAP2B CXCL8 EREG ITGB3 PLAUR LAPTM4B CTSL SLC2A3 ABLIM3 FOSL1 CD63 TIMP1 H2BC11 CXCL2 MPP1 PF4V1 TMEM158 HLX XK LCN2 SMOX SOCS3 H2AC11 PHLDA1 SPRY2 PCSK6 RRAGD FOSB CTSA ADAMTS2 GLUL TRIB1 GNA15 INSIG1 BCL2A1 PROS1 ACSL1 TPM4

Column: 10-1055-a-2222-9126-s23070028.pdf-3-Continued
Genes (42): SCTR CNGA1 NFIL3 KLF1 DUSP5 EGF LEPROT TIMP2 SGK1 COL6A3 VDR PDGFA H2BC6 ADORA2B ARHGAP6 TUBA4A PLIN2 FURIN PNP SLC4A1 IL10 PRODH XPNPEP2 MGLL CDKN1A DLX5 LEPR TMOD1 SLC7A1 PLAU PPIF LMTK1 SDC2 ISLR LAMB3 MLH3 H2BC4 SDC4 EDNRB UPP1 TNFAIP6 KCNJ4

Column: 10-1055-a-2222-9126-s23070028.pdf-4-Name
Genes (42): GSDME RIT1 EIF2AK1 TP53TG5 FHL1 ZKSCAN5 PDE4A FLOT1 TRIM29 MOS SMS CA1 YWHAH SYP H2AC8 MAP2 ANK1 MME SPRED2 CTSB IL6 SLC13A2 PDE2A UBE2B DNASE1L2 TSPAN9 CH25H C2 PLPP2 MAX MAP3K8 UBE2D3 SLC25A24 GADD45G FOXC2 FOS CST3 UTP20 ERP44 CD55 LITAF TFPI

Column: 10-1055-a-2222-9126-s23070028.pdf-6-Continued
Genes (42): PHGDH SAMD14 ZNF592 ACOT7 NFE2L2 F3 PAMR1 GIPR HOXB5 ADAM9 NDST1 NAB1 PITPNA MXD1 CRYBA4 C1QL1 PTGES RAB13 FGF13 GPR17 GAST NLRP3 BCL2L1 KCNJ8 HS3ST1 SEC14L5 RAB6B CEACAM1 VIL1 THEMIS2 GSPT1 HMGB3 LAPTM5 PTP4A1 PGLYRP1 HMOX1 PLPP3 PROP1 TUBB2A AGXT FN1 ABCA4

Column: 10-1055-a-2222-9126-s23070028.pdf-7-Name
Genes (43): BACH1 MYL5 TBL2 GAPDHS MAFF CNGA3 RBP3 GPC4 ITGA9 PON1 SLC6A6 CCIN SSTR2 ZNF821 DPP6 CKM VIPR2 DPT FABP5 GYPE MXRA7 ITGA5 SIPA1L1 DRD2 PDGFRA JARID2 ODF1 FAH JMJD6 COX8A TRIP10 ACAN HPGD REG1B SBNO2 DLX2 CDC14B P2RX6 P2RX4 CA12 GADD45B H6PD GRIP2

Column: 10-1055-a-2222-9126-s23070028.pdf-9-Continued
Genes (42): SMARCC2 SDR39U1 MYCBP2 COPS5 SNX7 SULT2B1 CDK10 OGT ZDHHC3 VILL ELF2 ELF5 DUT CREB3L2 CSNK2A2 EYA2 RASSF1 FZD9 TUBB3 FUBP1 KMT2A VDAC1 USP34 SNCG NFATC2IP PLA2G4C MACF1 ZMYND8 KLRG1 ART4 TRAF3IP3 NLRP1 KLRK1 CLIP3 BRD3 ZBTB16 LUC7L3 SGSM3 GSAP ATP12A PNISR PHKG2

Column: 10-1055-a-2222-9126-s23070028.pdf-10-Name
Genes (42): SMARCC1 ATRX GLG1 RBM6 EIF2B5 SLC7A6 MZF1 KLRD1 MPHOSPH9 TRAK1 NCALD ATXN2 IL11RA INPP4A AHNAK PLXDC1 AKAP1 TAF1C UBE2I VPS13B LZTR1 ANAPC5 MACF1 GZMM SLC25A14 ATRN CAPN3 CREBZF NFATC3 PPP2R5A DIDO1 PAN2 DCP2 AKAP9 CLPP ENOSF1 DGKZ CHKB HELZ CAMK2G CYFIP2 UBE4A

Column: 10-1055-a-2222-9126-s23070028.pdf-12-Continued
Genes (43): LRPPRC PMS1 SAXO6 LIG1 TTC3 PITRM1 BRPF1 AUH EXOSC8 EZH1 SAFB2 KIF5B SUN1 ZBTB20 SON DAG1 SLC15A2 PIBF1 PCMTD2 NCR3 RSRP1 TMEM243 ITPR3 STK25 NME3 CACNB3 MYBL1 THUMPD1 UPF3A HDAC1 MCM3AP CPSF1 CHAF1A SSBP1 SCRIB PRKCZ ATP10D MTMR4 YPEL1 KHDC4 HDAC2 CCNT2 ALDH6A1

Column: 10-1055-a-2222-9126-s23070028.pdf-13-Name
Genes (42): CREB1 MBNL2 NPM1 PSIP1 TELO2 PPIB TBC1D4 KLF12 INPP5B SUGP1 IPO9 GCFC2 BRD8 TCEA2 PRRC2B GANAB TARBP1 IFFO1 AP1G2 INTS3 PSMB4 DCAF8 PTPN22 CEP131 AGL RALGAPA1 ALMS1 HACL2 VIPR1 NEMP1 CCHCR1 LILRA4 LIPT1 KIR3DL1 SMARCA2 FASTK RBBP4 ZNF638 LMO4 PLCB1 TUG1 PON2

Column: 10-1055-a-2222-9126-s23070028.pdf-15-Continued
Genes (42): PATZ1 ACTL6A MAP2K5 KLHL25 UPF2 SIT1 ABCA5 RAB4B CACNA2D2 CLSTN1 SFSWAP EEF1D HNRNPDL PPP5C CZIB NONO TSC1 ZNF154 USP1 IKBKB EIF4G3 EP400 YJU2B DBP OSGEP MARCHF6 RAD52 EHMT2 ZBTB25 DNAJC9 SET SPOP IK PDS5A ARAP2 BCKDHB KNTC1 VCP KAT2A ASXL1 ZMIZ2 ARHGEF9

Column: 10-1055-a-2222-9126-s23070028.pdf-16-Name
Genes (41): C2CD3 ZNF148 TRIAP1 FCGBP CD7 HDAC6 PRKDC DDX17 PDHB DSTN ENO3 VEZF1 PPIP5K1 TFAM RCHY1 FRYL ZNF862 SH2B1 HMCES SACS NUP160 IL12RB2 AK1 ZC3H11A IKZF1 TRAPPC10 GALT TRAPPC6A CD52 RALGPS1 NBAS ST6GAL1 DICER1 OFD1 TXNIP HNRNPA3 RAD21 ECI1 ANKS1A FAM32A ZNHIT3

Column: 10-1055-a-2222-9126-s23070028.pdf-18-Continued
Genes (43): PFDN4 TCF12 SCAF11 SNRPD2 N4BP2L2 ERBB2 R3HCC1 NUMA1 SCAP CD40LG ARHGAP32 PQBP1 IRF8 TTLL1 STAG1 PSMD3 MMS19 FOXN3 MCM7 VRK1 CX3CR1 HNRNPR UBA3 WWP1 TIPRL PFDN6 FARP2 RMND5A WRN GPAA1 CPSF4 ZBTB40 PLCB2 SLC25A4 PIN1 FNTA CEP290 RNF126 THOC2 RGL2 CARD8 RPS6KB2 MAP3K1

Column: 10-1055-a-2222-9126-s23070028.pdf-19-Name
Genes (43): MLEC MCM5 HMGN1 NAA10 KDM4C CNOT1 MSL3 POLE NUP133 CEP164 AKT2 ATP11A SNAPC4 CD27 IL6R UBE4B ARHGEF10 RANBP6 CBX7 SPG7 PTPRCAP COX6C KDM5A LARP4B SETD2 LBR E2F5 ZPBP YY1 SETBP1 TAF11 ZFC3H1 MVD RWDD3 SLC25A17 ARHGEF1 RFC3 SNRPF KPNA6 TPM2 EPRS1 INPP4B PBXIP1

Column: 10-1055-a-2222-9126-s23070028.pdf-21-Continued
Genes (43): NUP50 NDUFAB1 OSER1 GOLGA1 PPIP5K2 FBXL14 PRMT2 PPP2R5B STOML2 ATF2 GBF1 PKD1 DRG2 KLRC3 ZNF652 MTDH TSC2 FBLN5 KIAA0753 RRP1B OARD1 NUP188 TBC1D12 PAIP2B FBL POLR2I LAIR2 H2AC15 KPNA2 SEC31A DNASE1L3 JRK COPS3 ZNF23 TRA2B LSM3 HDC SKP2 H2AZ2 MFGE8 NCAPD2 PRKD3 TOPBP1

Column: 10-1055-a-2222-9126-s23070028.pdf-22-Name
Genes (11): CIZ1 SSNA1 PCBP4 NUDT13 SNRPG SPDEF CRIM1 GNAL EPM2AIP1 LETMD1 GTPBP6
